Paper: PMC6382731
Gene lists read by software from the paper's tables and supplementary files (Rummagene). Names were converted to human gene symbols, whatever the organism studied; row order is not kept.

Column: CAM4-8-593-s006.xlsx-Sheet1-S_Table_1_Screen_the_significant_genes_among_metastasis_tumor_initiation_and_relapse_group
Caption: breast cancers between with and without metastasis (P < 0.15, t test method, Table **S1**)  Click here for additional data file
Genes (14): HRAS FCGR2A TGIF2 CD22 CSF1R CDH5 TBX21 ITGAE RELA CD5 ITGAX CYCS IRF7 IL6ST
